Paper: PMC12361507 (part 2 of 3)
Gene lists read by software from the paper's tables and supplementary files (Rummagene). Names were converted to human gene symbols, whatever the organism studied; row order is not kept.

Column: 41698_2025_1088_MOESM2_ESM.xlsx-RBM10-GENE
Genes (1651): ABCA10 ABCB6 ABCD3 ABHD13 ABHD5 ABI2 ABTB3 ACAA1 ACAA2 ACAD9 ACADM ACAN ACHE ACIN1 ACOT9 ACOX1 ACOX3 ACP6 ACSL4 ACTG1 ACTL7A ACTR2 ACVR2A ACYP1 ADAM29 ADAM8 ADAMDEC1 ADAMTS18 ADAMTS19 ADAMTS5 ADAMTSL1 ADAP2 ADAR ADAT3 ADCK1 ADCY1 ADCY8 ADH6 ADORA1 AGAP6 AGBL5 AGR2 AHCYL1 AIF1 AJAP1 AKAP8 AKIRIN1 ALAS1 ALDH1B1 ALDH6A1 ALKBH3 ALOX12 ALOX5 AMDHD1 AMMECR1 AMZ2 ANAPC10 ANGPTL4 ANKAR ANKRD13A ANKRD16 ANKRD22 ANKRD23 ANKRD35 ANKRD42 ANKRD9 ANO1 ANO10 ANO3 ANXA1 AP1S2 APBB1IP APCDD1 APLF APOBEC2 APOBEC3B APOBEC3C APOBEC3G APOBEC4 ARAP2 AREG ARHGAP15 ARHGAP20 ARHGAP39 ARHGDIB ARL10 ARL17B ARL3 ARL4C ARL4D ARL6IP5 ARL8B ARMC3 ARMC5 ARMC9 ARPC2 ARRDC3 ARSK ARV1 ASB12 ASB3 ASB7 ASCC2 ASPHD1 ATG3 ATL2 ATP10B ATP11B ATP13A3 ATP13A5 ATP1B1 ATP6V1B1 ATP6V1E1 ATP8B4 ATPAF2 ATRNL1 AZI2 B3GALT6 B3GNT2 B4GALT3 B4GALT7 B9D2 BAALC BACH1 BAG5 BARX1 BCAR3 BCAT1 BCL2A1 BCL2L13 BCL9 BDH1 BEND7 BFAR BIRC7 BLCAP BLNK BLOC1S1 BLOC1S2 BLOC1S3 BLVRA BLVRB BMI1 BMP1 BMP3 BRD3 BTBD6 BTK BTLA BZW1 C11orf24 C12orf60 C14orf119 C15orf62 C1D C1GALT1 C1QTNF2 C1QTNF3 C1QTNF9B C1orf21 C1orf35 C1orf56 C20orf96 C21orf58 C22orf23 C3AR1 C4BPA C6orf118 C6orf136 C8orf48 C8orf58 CA1 CA9 CACHD1 CACNA2D1 CACNG1 CALB1 CALCA CALCOCO2 CALM2 CAMK1 CAMK1D CAMK2N1 CAP1 CAPG CAPN11 CAPN6 CAPNS1 CAPS CAPSL CARD16 CARD6 CARS2 CASP1 CASP2 CASP4 CASP8 CATSPER3 CCAR1 CCDC117 CCDC141 CCDC149 CCDC25 CCDC3 CCDC33 CCDC40 CCDC74B CCDC81 CCDC91 CCL13 CCL17 CCL27 CCL8 CCNC CCNDBP1 CCNG1 CCNH CCR2 CCR4 CCR5 CCR6 CCR8 CCRL2 CCT2 CD160 CD180 CD1A CD1B CD1C CD1E CD2 CD200R1 CD207 CD274 CD28 CD300A CD300LF CD33 CD3D CD3G CD40 CD44 CD68 CD70 CD74 CD80 CD83 CD84 CD86 CD96 CD99L2 CDC20B CDC37 CDC42EP4 CDC42SE2 CDH20 CDHR4 CDKN1C CDKN2C CDX1 CEACAM7 CECR2 CEL CELF1 CEP15 CEP164 CETN2 CFAP263 CFAP68 CFAP96 CGREF1 CHD1 CHD3 CHD5 CHD6 CHMP7 CHN1 CHPF2 CHRD CHRDL2 CHRNA7 CHRNB1 CHST1 CHST6 CIC CILP CIMIP5 CLCA4 CLCC1 CLDN1 CLDN16 CLEC18B CLEC4A CLEC5A CLGN CLIC2 CLMB CLOCK CLXN CMTM6 CNBP CNGA3 CNOT8 CNTF CNTN3 CNTNAP2 COBL COL12A1 COL15A1 COL18A1 COL24A1 COL28A1 COL4A1 COL4A2 COL5A3 COL6A2 COL7A1 COLEC12 COMMD2 COPB2 COX6B2 COX7A2 COXFA4L3 CPA5 CPLX2 CPNE6 CPNE8 CRBN CREBBP CREBL2 CRTC1 CRYBB1 CRYZ CSF1 CSF1R CSF2 CSGALNACT1 CSMD2 CSNK1A1 CSTA CTBS CTDP1 CTNNAL1 CUBN CUTC CXCL10 CXCL11 CXCL6 CXCL9 CYB5B CYBB CYP2C18 CYP2D6 CYP3A5 CYP4A22 CYP4F12 CYP4X1 CYP8B1 CYSLTR1 CYTH2 CYTL1 DAAM1 DAB2 DAPK1 DAZAP1 DBI DBN1 DBNDD2 DCAF4 DCAKD DCLK3 DCTN1 DDX18 DDX19B DDX47 DDX59 DDX60 DEDD DGCR6 DGKA DHDH DHRS12 DHRS7 DIO3 DIPK1A DIPK2B DIRAS1 DIS3 DLG2 DLGAP1 DLGAP2 DLGAP3 DLX3 DMAP1 DMC1 DMWD DNAAF8 DNAH10 DNAH17 DNAJA2 DNAJB1 DNAJB14 DNAJC5 DNAJC7 DNAL1 DNASE2 DNM1 DOCK6 DOCK8 DPAGT1 DPM3 DPP10 DPP4 DRAM1 DRC10 DRGX DSC1 DUSP12 DUSP16 DUSP6 DYDC2 DYNC2H1 DYNC2I1 DYNLRB2 DYNLT2B DYRK1B DYSF E2F3 ECHDC1 EDA2R EEF1B2 EEIG2 EFCAB10 EFCAB12 EFCAB6 EFCAB8 EFHC1 EFNA4 EFS EIF1 EIF2A EIF2B3 EIF3G EIF3K EIF4E2 ELAVL4 ELFN1 ELFN2 ELK4 ENDOG ENTPD4 ENTREP2 ENTREP3 EOMES EPB41L1 EPHA10 EPN2 EPSTI1 ERC2 ERGIC1 ERN2 ERRFI1 ESR1 ETAA1 ETS2 ETV5 ETV7 EVI2B EXOC1 EXOSC3 EXOSC9 EYA1 EYA2 EYA4 F13A1 F2RL1 F2RL2 FAABTP FAIM2 FAM114A1 FAM114A2 FAM120AOS FAM120C FAM135A FAM13A FAM161B FAM167A FAM171A1 FAM20C FAM227A FAM32A FAM90A1 FAT2 FATE1 FBLIM1 FBN1 FBRS FBRSL1 FBXL18 FBXL2 FBXO21 FBXO27 FBXO38 FBXO39 FBXO4 FBXO46 FBXO6 FBXW11 FCER1A FCER1G FCGR1A FCRL6 FEZF1 FFAR2 FGA FGD1 FGF1 FGF11 FGG FH FHOD3 FIBCD1 FILIP1L FITM1 FKBP14 FKBPL FLAD1 FNDC1 FOLR2 FOXC1 FOXD2 FPR3 FRG1 FRMPD2 FSAF1 FUT7 FXYD3 FXYD5 FYTTD1 FZD10 FZD9 FZR1 GALNT11 GALNT5 GALNT6 GAMT GARIN2 GARIN5A GARNL3 GAS6 GATA6 GATAD2B GATM GBP1 GBP2 GBP4 GBP5 GCA GDF15 GDF5 GDPD1 GFI1 GFOD2 GHDC GIMAP2 GJB7 GJC1 GLB1L GLG1 GLIS1 GLO1 GLS2 GLT1D1 GLT8D1 GLUD1 GLUD2 GLYCTK GM2A GNA15 GNG4 GNG5 GNGT2 GNMT GNPAT GPHRA GPLD1 GPNMB GPR135 GPR27 GPR39 GPR4 GPR65 GPR84 GPR88 GPT GPX1 GPX3 GPX4 GPX8 GRIK5 GRIN2D GRM5 GRWD1 GSTA4 GTF2B GTF2H2 GTF3C3 GTSF1 GYG1 GYG2 GZMA GZMK H1-1 H1-2 H2AJ H2BC11 H2BC15 H2BC18 H2BC21 H3-3B HACL1 HAO2 HAPLN3 HARS2 HAUS4 HAVCR2 HBP1 HCK HDAC7 HDDC2 HEXIM1 HEY2 HFE HIGD1A HIGD1C HK3 HLA-A HLA-B HLA-DMA HLA-DMB HLA-DOA HLA-DPA1 HLA-DPB1 HLA-DQA1 HLA-DQB2 HLA-DRA HLA-DRB1 HMGCS1 HMGN3 HMSD HNF4G HNRNPK HNRNPU HNRNPUL1 HOXD1 HOXD8 HPGDS HPN HPS3 HPSE HS2ST1 HSCB HSD11B2 HSD17B1 HSD17B10 HSD17B11 HSF2BP HTR2A HTR7 HYDIN IAH1 ICAM1 ICOS IDH2 IDH3B IER5 IFI27L1 IFIT5 IFNAR1 IFNGR1 IFT172 IFT54 IFT74 IFT81 IGDCC3 IGF1R IGSF11 IGSF21 IGSF6 IL10RB IL12RB1 IL15 IL15RA IL18R1 IL1B IL1R1 IL1RAP IL21 IL21R IL27RA IL32 IL4I1 IL4R IL5 IMPACT IMPG1 INO80E INPP1 INTS10 INTS15 INTS3 IP6K2 IPCEF1 IPO4 IQCE IQCH IQCK IQGAP2 IRF1 IRF4 IRF8 IRGQ IRX6 ISY1 ITGAM ITGB2 ITGB3BP ITGB6 ITM2B JAG2 JAGN1 JKAMP JMJD4 KARS1 KCND1 KCNE4 KCNH3 KCNIP4 KCNJ12 KCNJ16 KCNK13 KCNK2 KCNMB3 KCNT1 KCTD13 KIF13A KIF19 KIF1A KIF26B KIF3B KIF5A KLF10 KLF11 KLF13 KLHDC9 KLHL24 KLHL34 KLHL9 KPTN KRTAP5-2 KRTAP5-9 KRTCAP2 KSR1 L1CAM L3MBTL3 LACTB LAIR1 LAMA1 LANCL3 LAPTM5 LAS1L LCP1 LCP2 LDAF1 LEKR1 LEMD1 LEP LETM2 LETMD1 LGALS2 LGALS3 LGMN LHFPL2 LIAT1 LIFR LILRA6 LILRB4 LIN52 LIPA LIPG LMAN2 LPAR5 LPCAT2 LPCAT3 LPIN1 LRBA LRG1 LRIG1 LRIG2 LRIG3 LRIT3 LRP11 LRP2BP LRRC1 LRRC20 LRRC4 LRRC46 LRRC49 LRRC70 LRRC8A LRRC8C LRRC8E LRRD1 LRRFIP1 LRRK2 LRWD1 LSM4 LSS LST1 LTA LTB LY6G5C LY75 LY86 LYZ LZTS1 M6PR MACROD1 MAFG MAGI2 MALL MANEA MAP1B MAP1LC3B MAP1LC3B2 MAP1S MAP3K13 MAP6 MAPK15 MAPK9 MARCHF7 MARK3 MASTL MAT1A MAT2B MATCAP1 MAZ MBLAC1 MBNL3 MCAM MCF2L2 MCOLN3 MED10 MED12 MED30 MEGF11 MESP1 MEX3A MFSD1 MFSD11 MGA MGAM MGLL MIA MICAL2 MISO1 MKRN3 MLH1 MLXIPL MMP21 MN1 MNDA MNS1 MNT MON1A MOV10 MPP1 MPV17 MPZ MPZL1 MR1 MREG MRPL14 MRPL23 MRPL33 MRPL40 MRPL42 MRPL52 MRPL9 MRPS16 MRPS2 MRPS23 MRPS28 MRPS9 MS4A4A MS4A6A MSX1 MT3 MTAP MTF2 MTMR12 MTMR3 MTMR7 MTPAP MTRR MVP MXRA5 MYB MYD88 MYEOV MYL12B MYO18B MYO1B MYO1G MYO3B MYO6 MYOM3 N4BP2L1 NACC2 NAMPT NANOS1 NBDY NBPF3 NCDN NCEH1 NCF2 NCK1 NCKAP1L NCOA7 NCSTN NDFIP2 NDRG1 NDRG2 NDUFA10 NDUFA6 NDUFS6 NECAB1 NECAP2 NEIL2 NEK3 NEK5 NFE2 NFE2L2 NFIB NFKB1 NFKBIL1 NFU1 NFYA NID2 NIPAL3 NIPSNAP1 NKAIN4 NLGN2 NLRC4 NLRP3 NME5 NME7 NMI NMNAT2 NNAT NOC4L NOD2 NOL9 NOTCH3 NOVA2 NPC1 NPL NPR2 NPTX2 NQO2 NR1D1 NR1D2 NR2F2 NRF1 NRIP2 NRXN3 NT5DC3 NTAN1 NUAK1 NUDT11 NUP133 NWD1 NXPH4 OAZ1 OBI1 OBSL1 OCLN ODAD1 ODF2 OLFM1 OLFML2B OLR1 OMA1 OMG OR1L8 OR52H1 ORAI2 OSBP2 OSTF1 OVGP1 OXTR P2RX7 P2RY12 P2RY13 P4HA3 PACS2 PAPOLG PAPSS2 PAQR5 PASK PCDH10 PCDH19 PCNP PCP2 PCTP PCYOX1L PCYT1B PDCD1LG2 PDE3A PDLIM7 PDZD7 PEA15 PEDS1 PELI2 PELP1 PEPD PEX11B PFKFB3 PGAM1 PGAP1 PGBD2 PGCKA1 PGM3 PHF12 PHF14 PHIP PHKG1 PHLPP1 PIAS3 PID1 PIERCE1 PIGC PIGK PIGZ PIH1D1 PIH1D2 PIK3CA PIK3CB PIP PIR PITPNM3 PKIA PKN3 PKP2 PLA2G1B PLA2G2C PLAG1 PLBD1 PLCH2 PLD1 PLD2 PLEK PLEKHG2 PLEKHG4 PLEKHG7 PLS1 PLVAP PMM2 PNCK PNMA1 PODXL PODXL2 POGLUT3 POLA1 POLD2 POLR1F POMT2 POU2F3 POU4F1 POU6F2 PPARG PPARGC1A PPFIBP2 PPIH PPIP5K1 PPM1N PPP1R1B PPP1R3C PPP1R7 PPP2CB PPT1 PRAF2 PRCC PRCP PRDM5 PRDX5 PRELID2 PRG2 PRICKLE3 PRIMA1 PRKACB PRLR PRMT2IP PRMT6 PRPF40B PRPS2 PRR15 PRR18 PRR7 PRRG2 PRSS21 PRSS27 PRUNE2 PSMB1 PSMC1 PSMC4 PSMD7 PSMD8 PSMG3 PSTK PTAFR PTCH2 PTCHD1 PTGS1 PTPN2 PTPN4 PTPN7 PTPRS PTX3 PUS1 PXT1 PYGO2 QNG1 R3HCC1 RAB28 RAB32 RAB37 RAB3A RAB3GAP1 RAB41 RAB43 RAB9A RAC2 RAD51AP2 RAET1E RAG1 RANBP17 RAP1A RAP1B RAPGEFL1 RASA2 RASA4 RASGEF1B RASGRF2 RASGRP1 RASL11A RAVER2 RBBP5 RBBP9 RBM10 RBM20 RBM22 RBM24 RBM26 RBM44 RBMX2 RBMXL2 RBX1 RCOR2 RCOR3 RDH12 RDH16 RECQL REL RELL1 REPIN1 RFPL1 RFX3 RFX4 RGS10 RGS14 RGS18 RHBDD2 RHBDL2 RHOG RIBC1 RICTOR RILPL1 RIMBP2 RIOK3 RIPK2 RNASE6 RNASEH2B RNASEL RNF13 RNF175 RNF180 RNF181 RNF187 RNF19B RNF24 RNPEP ROS1 RPA2 RPAP3 RPF1 RPGRIP1L RPL26 RPL27 RPL27A RPL36AL RPL37 RPL37A RPRD1B RPS13 RPS28 RPS3A RPS5 RPSA RRH RRM2B RRP15 RTF1 RTN1 RTN2 RUNX1 RWDD1 RWDD3 RYR1 S100A2 SAA4 SAC3D1 SACK1F SAMD13 SAMM50 SAMSN1 SAP30L SARNP SATB2 SCAMP3 SCFD2 SCP2 SCRG1 SDC4 SDR39U1 SDR42E1 SEC16A SEC16B SELL SEMA3F SEMA4F SEMA6B SEPTIN10 SEPTIN6 SERINC2 SERP1 SERPINA3 SERPINB1 SETD1A SETDB1 SFN SFT2D1 SFTPA1 SFTPA2 SFTPD SH2D3A SH3BP5L SH3PXD2B SHC2 SHISA6 SHMT1 SHROOM2 SIK3 SIVA1 SLAMF8 SLC16A3 SLC16A7 SLC22A1 SLC22A15 SLC23A3 SLC25A14 SLC25A18 SLC25A20 SLC25A23 SLC27A5 SLC28A1 SLC28A3 SLC2A2 SLC2A5 SLC30A2 SLC31A2 SLC34A2 SLC35A4 SLC35D2 SLC37A2 SLC37A3 SLC39A5 SLC46A3 SLC49A4 SLC4A9 SLC51B SLC5A12 SLC66A1 SLC6A3 SLC6A6 SLC6A8 SLC75A1 SLC7A7 SLCO1C1 SLFN12L SLITRK4 SMARCC1 SMARCD3 SMOX SMPDL3A SMYD2 SMYD3 SNCA SNCAIP SNRNP25 SNRPA1 SNRPD3 SNRPN SNTG2 SNX10 SNX14 SNX17 SNX27 SNX3 SNX8 SOD2 SORBS3 SOX10 SOX13 SP100 SPACDR SPAG8 SPATA2 SPEF1 SPHK2 SPI1 SPINK7 SPMIP8 SPN SPNS1 SPOPL SPR SPTBN5 SQSTM1 SRD5A3 SRGN SRPK3 SRRT SSR4 ST3GAL1 ST8SIA4 STAG1 STAG2 STAM2 STAMBPL1 STAT1 STAT4 STBD1 STK11 STK11IP STRBP STX2 STX5 STYK1 SULT1A2 SUPT4H1 SUPV3L1 SWAP70 SYBU SYCE1L SYCP2L SYNGAP1 SYT13 SYT9 TAF10 TAF1B TAF5L TAF7L TAFA2 TAOK2 TAOK3 TAP1 TAPT1 TAS2R19 TAS2R4 TAS2R5 TAX1BP1 TBC1D10B TBC1D14 TBC1D19 TBC1D4 TBC1D9 TBCC TBK1 TCF3 TCF7L1 TCOF1 TCP11L1 TCTA TCTN2 TDO2 TDRKH TEKT2 TEKT4 TET2 TEX11 TEX14 TFEC TFPI TFR2 TFRC TGM4 THBS4 THNSL1 THOC5 THSD7B TIFAB TIGD3 TIMP2 TIMP4 TIPE1 TIPE2 TJAP1 TJP2 TLR2 TLR3 TLR7 TLR8 TM2D2 TMBIM1 TMEM101 TMEM120B TMEM128 TMEM132E TMEM143 TMEM177 TMEM186 TMEM190 TMEM200C TMEM201 TMEM205 TMEM214 TMEM232 TMEM37 TMEM39B TMEM41A TMEM51 TMEM54 TMEM81 TMPRSS7 TNF TNFRSF6B TNFRSF8 TNFRSF9 TNFSF18 TNFSF8 TNIP2 TNKS TOM1L1 TOMM20L TOMM22 TP53BP1 TP53RK TPK1 TPR TPSD1 TRA2B TRAF1 TRAF5 TRAK2 TRANK1 TRAP1 TREH TREM2 TREML1 TRIM22 TRIM24 TRIM35 TRIT1 TRNAU1AP TRPS1 TSEN15 TSGA10 TSKS TSLIG3C TSPAN11 TSPAN33 TTC19 TTC29 TTC33 TTLL10 TTLL3 TTLL5 TUBGCP2 TWF2 TYSND1 TYW1 U2AF2 UBA5 UBA52 UBA7 UBAP2L UBASH3B UBE2D3 UBE2V1 UBE2Z UBFD1 UBL3 UBQLN3 UBR2 UBXN1 UBXN10 UBXN6 UBXN8 UGCG UGGT2 UMODL1 UNC5A UPP1 UPP2 UQCC5 UQCR10 URB2 UROD USP12 USP15 USP31 USP50 USP53 USP6NL UTP20 VAMP2 VAMP3 VAMP8 VGLL4 VOPP1 VPS53 VPS72 VPS8 VRK2 VSTM1 VWA5A VWA5B1 WDR25 WDR27 WDR33 WEE2 WIPF3 WNK2 WNK3 WNK4 WNT16 WRAP53 XDH XPNPEP1 XRCC1 XRCC6 XRN1 YEATS4 YIPF1 YIPF4 YPEL2 ZBTB12 ZBTB37 ZBTB38 ZBTB8A ZC3H13 ZCCHC17 ZFAND2B ZFP2 ZFP64 ZFTA ZFYVE21 ZHX2 ZHX3 ZMPSTE24 ZNF101 ZNF134 ZNF136 ZNF141 ZNF155 ZNF160 ZNF205 ZNF212 ZNF213 ZNF222 ZNF226 ZNF248 ZNF266 ZNF268 ZNF273 ZNF28 ZNF282 ZNF284 ZNF304 ZNF350 ZNF382 ZNF423 ZNF429 ZNF430 ZNF44 ZNF454 ZNF469 ZNF48 ZNF486 ZNF493 ZNF503 ZNF512 ZNF513 ZNF519 ZNF528 ZNF529 ZNF532 ZNF573 ZNF576 ZNF585A ZNF585B ZNF600 ZNF615 ZNF628 ZNF644 ZNF648 ZNF668 ZNF682 ZNF695 ZNF700 ZNF703 ZNF714 ZNF737 ZNF746 ZNF747 ZNF768 ZNF771 ZNF778 ZNF791 ZNF804A ZNF808 ZNF814 ZNF827 ZNF829 ZNF844 ZNF91 ZNG1A ZNHIT2 ZRANB2 ZSWIM1

Column: 41698_2025_1088_MOESM2_ESM.xlsx-SMARCA4-GENE
Genes (2119): A2ML1 A4GALT AADACL2 AAGAB AAK1 AAMP AANAT ABCA1 ABCA6 ABCB10 ABCC10 ABCC11 ABHD12B ABHD2 ABHD4 ABI2 ABLIM1 ABLIM3 ACAT1 ACKR5 ACOT4 ACOT9 ACP1 ACSBG1 ACSBG2 ACTR1B ACTR8 ACY3 ADA ADAMDEC1 ADAMTS1 ADAMTS3 ADAMTS9 ADAP1 ADARB2 ADCK5 ADCY7 ADCY8 ADD2 ADH4 ADH6 ADHFE1 ADRM1 AEN AGMAT AGPAT1 AGPAT4 AGR2 AGRN AGTPBP1 AHCY AIFM1 AJAP1 AK1 AK3 AK5 AKAP6 AKAP9 AKIRIN2 AKR1C4 AKR7A3 AKT3 ALAD ALDH3A2 ALG13 ALG8 AMMECR1L AMZ1 ANAPC7 ANK2 ANKAR ANKIB1 ANKRA2 ANKRD12 ANKRD22 ANKRD28 ANKRD29 ANKRD40 ANKRD44 ANKRD49 ANKRD6 ANKRD9 ANKS1A ANLN ANP32E ANTXR1 ANXA4 AP1M1 AP2B1 AP3B1 APC2 APEX1 APEX2 APH1B APLNR APOBEC3B APOBEC3D APOC1 APOC2 APOL1 APOL2 APOO APPL1 AQR AR ARFGAP1 ARFIP2 ARHGAP11A ARHGAP11B ARHGAP20 ARHGAP27 ARHGAP29 ARHGAP31 ARHGAP5 ARHGEF16 ARHGEF3 ARHGEF4 ARID3A ARID5A ARID5B ARL10 ARRDC2 ARSH ARV1 ASB1 ASB11 ASB3 ASCC1 ASF1B ASPDH ASPHD2 ASPM ASRGL1 ASTN1 ATAD3A ATAD3B ATN1 ATP1B1 ATP2B2 ATP2B4 ATP6V0A4 ATP6V1C2 ATP7B ATP8A1 ATP8A2 ATP8B1 ATP9B ATXN1 ATXN1L ATXN3 ATXN7 ATXN7L3B AUH AURKA AURKAIP1 AURKB AVPR1A B3GALT5 B3GNT3 B4GALT6 BACE1 BAIAP2L2 BARX1 BATF2 BAZ1B BAZ2B BBOX1 BBS5 BBS9 BCAM BCAS1 BCAS2 BCAT1 BCCIP BCHE BCKDHA BCL2L2 BCL6 BCL7A BECN1 BICD1 BICD2 BID BIK BIRC5 BLM BLTP1 BMP2 BMP4 BMP7 BMPER BMPR2 BMS1 BOC BOLL BRCA1 BRD10 BRDT BRIP1 BSG BTBD7 BUB1 BUB1B BUB3 C11orf24 C11orf71 C12orf56 C16orf96 C17orf58 C17orf67 C17orf75 C19orf73 C1GALT1C1 C1QTNF6 C1QTNF9B C1R C1orf116 C1orf174 C2 C2orf15 C2orf72 C3orf18 C5orf15 C5orf34 C6orf52 C8B C9orf85 CA1 CA11 CABP7 CACNA1B CACNG8 CALCB CALCR CALHM2 CALML4 CAMK1D CAMK2A CAMK2D CAMKK1 CAMSAP1 CAMTA2 CAPZB CARD10 CASD1 CASKIN1 CASP3 CASP6 CASP9 CASQ1 CASQ2 CAT CBL CBR3 CBX6 CC2D2A CCBE1 CCDC110 CCDC112 CCDC127 CCDC134 CCDC150 CCDC160 CCDC34 CCDC43 CCDC66 CCDC74A CCDC74B CCDC86 CCDC88A CCDC89 CCDC92 CCDC93 CCL13 CCL17 CCL20 CCN1 CCNA2 CCNB1 CCNB1IP1 CCNB2 CCND1 CCND2 CCNE1 CCNO CCT3 CD151 CD274 CD302 CD320 CD40 CD44 CD47 CD59 CD7 CDC25A CDC25C CDC34 CDC37L1 CDC42BPA CDC42EP2 CDC42EP3 CDC45 CDC6 CDCA2 CDCA3 CDCA5 CDCP1 CDH17 CDH20 CDH24 CDHR2 CDHR3 CDIN1 CDK1 CDK13 CDK14 CDK15 CDK2 CDK5 CDK5RAP2 CDKAL1 CDKL4 CDKN3 CEACAM5 CEACAM6 CEACAM8 CEBPE CENPA CENPE CENPF CENPH CENPI CENPK CENPL CENPM CENPN CENPV CENPW CEP55 CEP68 CEP97 CERKL CERT1 CFL1 CGGBP1 CGN CGNL1 CHAC1 CHAF1B CHCHD10 CHCHD4 CHD4 CHD9 CHEK1 CHEK2 CHI3L2 CHIC1 CHMP2A CHODL CHRNA1 CHRNA2 CHRNA6 CHRND CHRNG CHST1 CHST13 CHST3 CHST5 CHST6 CIB1 CIB2 CIRBP CITED4 CKAP2L CKAP4 CKS1B CLASP2 CLDN10 CLDN11 CLDN14 CLDN15 CLDN7 CLEC4G CLIC2 CLMB CLMN CLN3 CLSPN CLSTN2 CLTB CMAS CNGB3 CNN3 CNNM1 CNOT10 CNOT6L CNPY2 CNPY4 CNRIP1 CNTD1 CNTF CNTNAP1 COG2 COL22A1 COL4A6 COL6A2 COL7A1 COLEC10 COMMD4 COQ2 COQ3 COX17 COX19 COX7B COX7C COXFA4L3 CPA3 CPA5 CPNE2 CPOX CPSF3 CREB1 CREB5 CREG2 CRNKL1 CSDE1 CSNK1E CSNK2B CSPP1 CSRNP3 CSRP1 CSTF2 CTHRC1 CTNNA1 CTNNA3 CTPS2 CTSC CTSG CUL4B CUX1 CWC15 CX3CL1 CX3CR1 CYB561D1 CYB5R1 CYLD CYP19A1 CYP24A1 CYP2C18 CYP2C19 CYP2C8 CYP2C9 CYP3A7 CYP4A11 CYP4F12 CYRIA CYS1 CYTH3 DAAM1 DAB1 DAGLB DALRD3 DARS2 DBF4 DBH DBNL DCLRE1A DCLRE1B DCT DCTN1 DDA1 DDHD1 DDIT4 DDOST DDR2 DDT DDX23 DDX50 DDX54 DEF8 DEGS2 DENND1A DENND3 DENND4C DENND5A DEPDC1 DEPDC1B DEXI DFFA DGAT1 DGKD DHFR DHRS2 DHTKD1 DIP2A DIRAS1 DIS3L DKC1 DLG4 DLGAP5 DMGDH DMXL1 DNA2 DNAAF10 DNAAF11 DNAAF9 DNAH1 DNAH10 DNAH5 DNAJB5 DNAJC11 DNAJC18 DNAJC22 DNAJC6 DNAJC9 DNAL1 DOCK3 DOCK6 DOCK9 DOK5 DONSON DPAGT1 DPEP1 DPM1 DPP6 DPY19L3 DPYSL4 DRC10 DRC4 DRGX DRP2 DSCAM DSP DTL DTYMK DUSP7 DUT DYM DYNC2H1 DYRK3 DZIP1L E2F2 E2F7 E2F8 EBP ECEL1 ECT2 EDAR EDARADD EDEM1 EDEM2 EDNRA EEF1D EEF2 EFHD1 EFNA3 EFNB3 EFR3A EFTUD2 EGFL8 EGFR EHBP1L1 EHD2 EI24 EIF2AK1 EIF2S3 EIF3CL EIF4A2 EIF4E3 EIF6 ELF3 ELK3 ELL ELOVL3 EME1 ENG ENHO ENO2 ENTPD2 ENTPD3 EP300 EPC2 EPHA3 EPHA4 EPHA6 EPHX1 EPN2 EPS8L1 EPSTI1 EPX ERBB3 ERC2 ERCC6L ERICH1 ERMAP ESCO2 ESF1 ESYT1 ETV1 EVC EVI5 EXO1 EXOC1 EXOC3 EXOSC1 EXT1 EYA2 F2RL1 FA2H FAAH2 FAF1 FAM117A FAM117B FAM13C FAM174B FAM177B FAM86B2 FAM8A1 FANCA FANCB FANCD2 FANCE FANCF FANCI FANCL FARS2 FAT2 FAT4 FATE1 FBP2 FBXL14 FBXL16 FBXL19 FBXL4 FBXL5 FBXO22 FBXO25 FBXO31 FBXO33 FBXO45 FBXO5 FBXO6 FBXO9 FCN1 FCRL5 FDXR FEM1A FEN1 FERMT2 FGA FGF10 FGF12 FGF14 FGG FGGY FGL1 FH FHDC1 FHIP1A FILIP1L FIRRM FKBP11 FKBP7 FLACC1 FLCN FLNA FLNB FMNL3 FOXA1 FOXD2 FOXD4L1 FOXK1 FOXM1 FOXN3 FOXP1 FOXQ1 FOXRED1 FRAT1 FRAT2 FRMD4B FSAF1 FTO FTSJ1 FURIN FUT1 FXYD3 FZD1 FZD7 G6PC3 GAB2 GADD45GIP1 GADL1 GAK GALE GALNT11 GALNT4 GALR2 GAMT GANC GARNL3 GARRE1 GATA1 GATAD2B GBP3 GCNT3 GDA GDF5 GDF9 GDNF GDPD3 GFUS GGCX GINS1 GINS2 GINS3 GINS4 GLA GLCCI1 GLDC GLI3 GLS GLYATL1 GLYCTK GMDS GMNN GMPPA GNA11 GNE GNG4 GNPDA1 GNPNAT1 GNPTAB GOLIM4 GOLM1 GP5 GPC1 GPC2 GPC5 GPCPD1 GPHA2 GPKOW GPR135 GPR137 GPR137C GPR158 GPR19 GPR68 GPRASP2 GPRC5A GPRC5B GPRC5D GPRIN1 GPT2 GPX2 GREB1L GRHL2 GRIN2D GRK4 GRTP1 GSG1 GSN GSTK1 GSTP1 GTF2H5 GTF3C6 GTPBP10 GTSE1 GUCY2C GXYLT1 GYG2 H2AC25 H2AJ H2BC11 H2BC12 H2BC15 H2BC18 H2BC5 H3C4 H4C8 HACL2 HAL HAP1 HARS2 HAUS6 HAVCR1 HCCS HDAC1 HDAC4 HDC HDDC2 HEG1 HELZ HEMGN HERC3 HEXIM1 HGD HGF HHIPL1 HIPK2 HIVEP2 HJURP HK2 HMBS HMGA1 HMGCS1 HMGN3 HMMR HNF1A HNF4A HNF4G HNRNPA0 HOMER3 HOMEZ HOPX HOXA10 HOXA2 HOXA6 HOXA9 HOXB2 HOXB6 HOXB7 HOXC4 HOXC6 HOXC9 HPGDS HRH4 HROB HS6ST1 HSCB HSD17B3 HSDL2 HSH2D HSPA2 HSPA9 HSPB8 HTATIP2 HTATSF1 HTR4 HYAL1 HYLS1 ICAM1 ID2 IDH3B IER5L IFI35 IFI6 IFT46 IFT81 IGF2R IGFBP6 IGFN1 IGSF1 IGSF10 IHO1 IKZF5 IL12A IL13RA1 IL17D IL1R1 IL20RA IL22RA1 IL33R IL4I1 ILF2 ILK IMMT IMP3 IMPG1 INA INCENP INF2 ING3 INHA INPP4A INPP4B INPP5F INSIG2 INSL3 INSM2 INTS2 IQGAP2 IQGAP3 IRAK2 IRAK4 IREB2 IRS1 IRX2 ISCA1 ISG15 ISG20 ITGA3 ITGA4 ITIH2 ITPKB ITPRIP JAG1 JAGN1 JAZF1 JDP2 JMJD1C JPH4 JRK JRKL JSRP1 JUP KANK1 KAT2B KATNA1 KATNAL1 KATNB1 KBTBD2 KBTBD3 KCNA5 KCNF1 KCNJ13 KCNK7 KCNN4 KCNQ5 KCNRG KCP KCTD12 KCTD3 KDELR3 KDM4C KDM5C KHSRP KIAA0319 KIAA1191 KIAA1217 KIAA1328 KIAA1586 KIDINS220 KIF11 KIF13A KIF13B KIF14 KIF15 KIF18B KIF1A KIF1C KIF20A KIF23 KIF2C KIF3A KIF4A KIF5A KIF5C KIFC1 KITLG KLC1 KLF11 KLF12 KLF7 KLF9 KLHDC10 KLHL18 KLHL21 KLHL28 KLHL29 KLHL30 KLHL33 KLHL36 KNDC1 KNG1 KNTC1 KPNA2 KPNA7 KPNB1 KRIT1 KRT10 KRT13 KRT18 KRT8 KRT81 KRT86 KRTAP5-10 KRTCAP3 LANCL1 LARP4B LAS1L LCA5 LCAT LDHB LDLR LEF1 LEO1 LEPR LETM1 LGALS12 LGR5 LGSN LIMCH1 LIMK2 LIPH LIPJ LIPT2 LIX1 LLPH LMAN2 LMCD1 LMNA LMNB1 LMOD3 LNX2 LPL LPP LRATD2 LRP2BP LRRC18 LRRC28 LRRC43 LRRC59 LRRC8C LRRFIP1 LSM10 LSM3 LSM4 LSM8 LSS LTBP2 LTBP4 LTBR LUZP2 LY6H LYN LYPD6 LYRM1 LYRM4 LYST LZIC MACF1 MACROH2A1 MACROH2A2 MAD2L1 MAF MAGOHB MAN1A1 MANF MANSC1 MAP4 MAPDA MAPK10 MAPK14 MAPK6 MAPK8 MAPKAPK3 MAPKAPK5 MAPRE2 MAPRE3 MARCHF8 MARCKSL1 MARK1 MARS2 MARVELD3 MAST4 MBIP MBNL1 MCCC1 MCCC2 MCM10 MCM3 MCM4 MCM5 MCM6 MCTP2 MCTS1 MDFI MDFIC MDM2 MDP1 MEA1 MECOM MED10 MED13 MED13L MED17 MED19 MED20 MED29 MEF2A MEGF6 MEGF8 MEGF9 MELK METTL1 METTL6 MFF MFSD6L MGAM MGAT4C MGAT5B MGST2 MIA2 MICAL2 MID1 MIF MITD1 MIX23 MIXL1 MKI67 MLEC MLF2 MLLT10 MLYCD MMP21 MMP3 MMP9 MND1 MOAP1 MORF4L2 MPL MPRIP MPST MRC2 MRPL10 MRPL11 MRPL17 MRPL18 MRPL2 MRPL24 MRPL27 MRPL30 MRPL46 MRPL47 MRPS11 MRPS16 MRPS17 MRPS23 MRPS24 MRTO4 MS4A2 MSI1 MSL1 MSN MSX2 MT1E MTA2 MTA3 MTCH1 MTCH2 MTG1 MTHFR MTIF2 MTMR10 MTMR11 MTO1 MTR MTRR MTSS1 MTTP MTUS2 MUC13 MUC16 MXI1 MXRA7 MYBL2 MYC MYH9 MYLIP MYNN MYO10 MYO18B MYO1A MYO5A MYO9A MYOC MYOM2 MYSM1 N4BP2L1 NAALADL1 NACA NADK NAGPA NALF2 NANS NAPA NAPEPLD NASP NAT1 NCAM1 NCAPD2 NCAPG NCAPG2 NCAPH NCCRP1 NCKAP5 NCKAP5L NDC80 NDRG4 NDUFA1 NDUFA6 NDUFB1 NDUFB11 NDUFB3 NDUFB4 NDUFC1 NDUFS2 NDUFS5 NDUFS6 NECAP1 NEDD9 NEGR1 NEIL3 NEK2 NEO1 NES NEURL3 NFIA NFKB2 NGEF NGRN NHERF4 NHSL1 NINJ2 NIPAL3 NIPAL4 NIPBL NIPSNAP1 NISCH NKAP NKIRAS1 NKIRAS2 NLGN1 NLRP1 NLRP7 NMB NMI NMT2 NOAZFP NOM1 NONO NOP10 NOP2 NOS3 NOX1 NPC2 NPEPL1 NPNT NPR2 NPW NR0B2 NR1H2 NR3C1 NRAS NRCAM NRIP3 NRK NRP2 NRXN1 NSDHL NSUN4 NT5C2 NTNG1 NTNG2 NTRK1 NUDT2 NUDT4 NUF2 NUP37 NUP50 NUP62CL NUSAP1 NXT1 NXT2 OAS1 OAS2 OAS3 OASL OAZ1 OFD1 OGDH OGDHL OIP5 OLFML2A OR10AD1 OR2A7 OR56B1 OSBPL6 OTUD7A OTX1 OVCH1 OVOL2 OXR1 P2RX6 PABPC5 PAH PAK3 PALB2 PAPOLB PAPOLG PAPPA PAPPA2 PARP16 PARP6 PBK PBLD PCDH10 PCDH11X PCDH15 PCDH9 PCF11 PCNA PCNT PCSK5 PCYOX1 PDCD11 PDCL3 PDE2A PDGFRL PDHA1 PDK1 PDXDC1 PDZD11 PDZD2 PDZD8 PEA15 PELI1 PELI2 PELO PES1 PEX11A PFN1 PFN4 PGAM1 PGAM2 PGAP1 PGBD1 PGBD2 PGD PGP PGS1 PHB1 PHF6 PHIP PHKA1 PHKB PHLDA1 PHLDB1 PI15 PIF1 PIGC PIGU PIGX PIGZ PIKFYVE PIM1 PIM3 PIN4 PIP PIR PITPNM2 PITRM1 PKNOX1 PKP1 PKP2 PKP3 PLA2G2C PLA2G4F PLAA PLAAT2 PLAAT3 PLAC8 PLAG1 PLBD1 PLCH2 PLCL1 PLD3 PLEK2 PLEKHA2 PLEKHG4 PLEKHG6 PLEKHH1 PLEKHM2 PLIN3 PLK1 PLK4 PLP2 PLXNA2 PMM2 PNPLA6 PNPT1 POC1A POF1B POLA1 POLA2 POLD3 POLD4 POLDIP2 POLE2 POLK POLQ POLR2G POLR3H POM121 PON2 POP5 POPDC3 PORCN POU4F1 POU5F1 POU6F2 PPCS PPIB PPIC PPIL1 PPM1A PPM1G PPM1L PPP1R11 PPP1R15A PPP1R3F PPP2CA PPP2R2A PPP2R2B PPP2R2C PPP2R5A PPP2R5C PPP3CA PPP3CB PPT2 PRC1 PREPL PRG2 PRH1 PRICKLE2 PRIM1 PRKAA2 PRKAB2 PRKAR1A PRKAR2A PRKCE PRKD3 PRMT2 PROKR1 PRPF19 PRR13 PRR15 PRR5 PRSS22 PRSS27 PRX PSIP1 PSKH1 PSMB2 PSMB7 PSMC1 PSMC3IP PSMD1 PSME2 PSME3 PSMG3 PTCH1 PTEN PTGDR PTGER3 PTGER4 PTGES PTGES3 PTGFRN PTGR2 PTGS1 PTK2 PTMS PTP4A2 PTPN13 PTPN2 PTPN5 PTPRB PTPRD PTPRG PTPRH PTTG1 PURB PXK PYCR1 PYGB QKI QPRT QRFP QRSL1 RAB11FIP2 RAB11FIP5 RAB15 RAB19 RAB22A RAB26 RAB30 RAB40AL RAB4A RAB9A RABL2A RACGAP1 RAD18 RAD51 RAD51AP1 RAD54B RAD54L2 RAE1 RAET1E RAI14 RALGDS RALGPS2 RANBP1 RAP1GDS1 RAP2C RAPGEF2 RAPGEF6 RAPGEFL1 RASAL1 RASGEF1A RASGEF1C RASSF1 RBBP4 RBBP7 RBKS RBM34 RBM41 RBM5 RBMS3 RBP7 RBPJ RBPMS2 RCBTB2 RCC2 RCCD1 RCL1 RCN1 RD3 RDH14 RDH5 RELB RET REV1 RFC2 RFC3 RFC4 RFC5 RFPL1 RFTN1 RGMA RGS16 RHBDD2 RHBDD3 RHBDL2 RHD RHOF RHOT1 RHOV RHPN2 RIBC2 RIMBP2 RLF RNASEH1 RNASEH2A RNF139 RNF146 RNF19A RNF207 RNF34 RNF38 RNFT2 ROBO2 ROM1 ROMO1 RPL10 RPL12 RPL26L1 RPL37A RPL39L RPL5 RPLP1 RPP25 RPP30 RPP40 RPS26 RPS28 RPS6 RPS6KA5 RPUSD3 RRH RRM1 RRM2 RSBN1L RUFY2 RUMY1 RUMY4 RUVBL1 RWDD2B RYK RYR3 S100A11 S100A2 S100A8 S100P SACK1A SACK1D SACK1F SACM1L SAMD12 SAMD5 SAMD9 SAP130 SASS6 SCAI SCAMP2 SCCPDH SCHIP1 SCN1B SCN2B SCN8A SCN9A SCT SDCBP2 SDCCAG8 SDF2L1 SDSL SEC13 SEC23B SEMA3D SEMA6B SENP7 SEPHS2 SERF2 SERPINB5 SERPINI1 SESN3 SESTD1 SETBP1 SETD2 SETD3 SETD7 SEZ6L SF3A1 SFRP2 SFXN3 SFXN4 SGCA SGCB SGCD SGCG SGIP1 SGK2 SGMS1 SGTB SH2D4A SH2D4B SH2D7 SH3BP5 SHARPIN SHISA3 SHPK SHROOM4 SIDT2 SIGLEC11 SIGLEC6 SIKE1 SIPA1L2 SIRPA SIRT2 SKA1 SKA3 SKP2 SLC10A6 SLC12A8 SLC16A11 SLC16A12 SLC16A14 SLC16A3 SLC16A9 SLC18A2 SLC20A2 SLC25A13 SLC25A26 SLC25A33 SLC25A36 SLC25A4 SLC26A5 SLC27A2 SLC27A3 SLC2A1 SLC2A10 SLC2A2 SLC35A2 SLC35E2B SLC35F2 SLC38A6 SLC39A7 SLC44A5 SLC4A11 SLC5A5 SLC6A17 SLC7A6 SLC7A8 SLC8A3 SLC9A2 SLC9A9 SLCO1A2 SLCO3A1 SLFN13 SLFN14 SLFNL1 SMAD7 SMAD9 SMAGP SMARCA2 SMARCA4 SMARCB1 SMARCD3 SMC1A SMC2 SMG6 SMN2 SMO SMOC1 SMOX SMS SMUG1 SNAPC3 SNCG SNN SNRNP40 SNRPA1 SNRPB2 SNRPD1 SNRPE SNRPF SNRPG SNUPN SNX16 SNX25 SNX32 SNX4 SNX9 SOAT1 SORCS2 SOX21 SOX6 SP1 SP140L SP6 SPACA4 SPAG5 SPAG9 SPATS2 SPC24 SPC25 SPDYE5 SPEG SPIN2A SPR SPRED1 SPRN SPRY2 SRC SRCAP SRF SRMS SRP9 SRPRB SRPX SRXN1 SSBP2 SSBP3 SSH1 SSRP1 ST3GAL3 ST3GAL4 ST6GALNAC4 ST6GALNAC6 ST8SIA1 STAC STAP2 STARD10 STAT1 STEAP1 STEEP1 STIL STIM1 STIP1 STK17A STK24 STMN1 STON1 STT3A STX11 STX2 STXBP2 STYK1 SULT2B1 SUN1 SUV39H2 SV2A SV2C SVEP1 SYCP2 SYNGAP1 SYNM SYNPO SYT13 SYT3 SYT5 SYTL4 SYTL5 TACO1 TAF3 TANC2 TAPT1 TARBP2 TAS1R1 TAS2R3 TAX1BP3 TBC1D2 TBC1D7 TBL1X TBL1XR1 TBX18 TBX6 TCAP TCF15 TCN1 TCP1 TCP11L1 TDP1 TEC TEP1 TERF2IP TERT TESC TESK2 TEX2 TFAP2A TFAP2C TFG TFPI2 TGFB1 TGFB1I1 TGFBI TGFBR2 TGFBR3 TGM1 TGM4 TGS1 THAP2 THBS1 TICAM1 TIMCC TIMELESS TIMM10 TIMM17B TIMM8A TIMM8B TIMM9 TIMP3 TIPARP TIPRL TJP3 TLE1 TM4SF4 TMBIM4 TMC2 TMCO1 TMED6 TMEFF2 TMEM106C TMEM117 TMEM141 TMEM156 TMEM168 TMEM171 TMEM184A TMEM192 TMEM205 TMEM217 TMEM218 TMEM223 TMEM43 TMEM54 TMEM63B TMIE TMOD2 TMT1B TMX2 TNFRSF10D TNFRSF11B TNIK TNKS TNNT2 TNPO2 TNS4 TOM1L2 TOMM20L TOMM6 TOP1MT TOP2A TOR1AIP1 TOX4 TP63 TPD52L2 TPPP TPRG1 TPSAB1 TPSB2 TPST1 TPX2 TRA2A TRAK1 TRAK2 TRAM1L1 TRDMT1 TRERF1 TRIM16 TRIM29 TRIM31 TRIM35 TRIM36 TRIM39 TRIM62 TRIM63 TRIM69 TRIO TRIP13 TRIP4 TROAP TRPC1 TRPC5 TRPV4 TSC22D1 TSFM TSHZ3 TSKU TSNARE1 TSPAN33 TSPAN8 TSTD2 TTBK1 TTBK2 TTC14 TTC9C TTK TTLL11 TTYH2 TUBAL3 TUBB TUBB6 TUBG1 TXLNB TXNDC5 TYMS TYW1 UBA1 UBD UBE2C UBE2L3 UBE2T UBE2W UBL7 UBN2 UBP1 UBR3 UBXN7 UCK2 UCN2 UGT8 UHMK1 UNC119B UNC13C UNG UPF3B UPK3B UQCC4 UQCRQ UROD USH1C USP14 USP18 USP22 USP24 USP3 USP31 USP4 UST UTP15 UTP20 UTP23 UTP6 UXS1 UXT VANGL1 VASH2 VDAC1 VGLL1 VIM VLDLR VMA12 VNN1 VPS13B VPS18 VPS25 VPS33B VRK1 VWC2 VWC2L WASF2 WASF3 WBP11 WBP2NL WDFY2 WDFY3 WDHD1 WDR37 WDR7 WDR76 WDR82 WDR91 WDR93 WDTC1 WFDC13 WIPI2 WNT2B WNT5A WNT9A WNT9B WT1 WWC3 WWP2 WWTR1 XBP1 XCL1 XRCC2 XRN2 YBX2 YIPF1 YPEL4 ZBED8L ZBTB20 ZBTB22 ZBTB34 ZBTB35 ZBTB4 ZC3H12B ZC3H6 ZC3HAV1 ZCCHC14 ZCCHC24 ZCCHC4 ZCRB1 ZCWPW1 ZDHHC2 ZFAND5 ZFAND6 ZFP62 ZFP90 ZFP92 ZFPM2 ZFR2 ZMAT3 ZMIZ1 ZMYND11 ZNF124 ZNF136 ZNF155 ZNF160 ZNF165 ZNF19 ZNF200 ZNF25 ZNF250 ZNF284 ZNF30 ZNF317 ZNF331 ZNF367 ZNF384 ZNF385D ZNF395 ZNF408 ZNF423 ZNF425 ZNF430 ZNF44 ZNF441 ZNF451 ZNF462 ZNF483 ZNF506 ZNF516 ZNF518A ZNF540 ZNF555 ZNF581 ZNF596 ZNF608 ZNF646 ZNF654 ZNF655 ZNF668 ZNF709 ZNF717 ZNF732 ZNF763 ZNF778 ZNF780B ZNF791 ZNF800 ZNF805 ZNF835 ZNF836 ZNF846 ZNF860 ZNG1B ZNRF3 ZP1 ZPLD1 ZW10 ZWILCH ZWINT ZYG11A ZZEF1
